Gene lists read by software from the paper's tables and supplementary files (Rummagene). Names were converted to human gene symbols, whatever the organism studied; row order is not kept.

Genes (18): GLYATL3, JCHAIN, ATP6V1B1, NEFM, ZCCHC12, IGLL5, DCC, DAPL1, LCN2, PIP, AMPH, PCDH19, OLFM4, CAPN13, PNLIPRP2, ERFE, PIGR, MMP7
Column: CAM4-8-3748.nxml--Unnamed_0
Caption: characteristics of the 10 patients. One hundred and sixty‐six DEGs (114 upregulated genes and 5**2**)  Top 10 up‐ and down‐ differentially expressed genes in PNETs with versus without recurrenceUpMMP7LCN2JCHAINOLFM4PIGRGLYATL3PNLIPRP2PIPIGLL5DownPCDH19DAPL1CAPN13ATP6V1B1FAM132BAMPHDCCZCCHC12NEFM

Genes (1658): PLCG1, AKAP13, ASCL2, LRIF1, NRARP, ABHD3, EML6, SPAST, PPP3CB, CRACR2B, TCEA2, SLC16A10, ANKH, PPT1, PNLIP, AQP12B, PRKAR2B, S100A4, RPS2, DSCAM, CEACAM6, SYT5, PTPRA, DOCK10, SMC2, ALDOC, OTULINL, WHRN, GET1, RILP, CPD, CPT1C, NREP, CFTR, SMOC1, NDUFA3, PRSS3, NEFM, PNMA2, SLC24A2, HAP1, SCN3B, RPL6, NICOL1, CAPN12, ZNF768, PACSIN3, SLC39A8, COX7A1, PEPD, ATP1B2, FBP1, CEBPD, PCYOX1L, AKAP12, CLCN3, RRBP1, NECAP1, SLC8A3, TSPYL2, C16orf89, SCGB2A1, EIF3G, CLDN2, FBLN1, CTRB2, PCSK1N, FAM91A1, CACNA2D1, EGFR, KRT8, NLGN1, MITF, PLTP, TEAD2, LGALS3, SYNGR3, GALK1, CELF6, CCDC69, OOEP, ASAP3, DSCAML1, LPIN1, BSN, RPS7, SLC43A1, CELA2B, GBP2, ATXN2, SYT8, CRMP1, RPLP1, REG4, COMMD10, TMEM63C, TSPAN14, SLC7A14, EFHC1, SYT14, ULK3, CUL7, MAP2, SEMA4D, GPC6, LYZ, CELA2A, TSC22D1, FBLL1, CLPS, PCSK1, RAB11A, CELSR3, B3GAT1, TAGLN3, NCKAP1, GAD1, MXRA8, HDAC9, MICAL1, REPS2, ORAI2, APH1B, COL9A3, SYT6, SERBP1, SAR1B, RFXAP, TPST2, ESPN, TRIM50, DNAI1, LRRTM3, SARDH, CAND2, CD200, PCLO, BEX3, RCAN2, SYP, NOL4, ZNF287, CPE, CAMK2B, DCK, UNC5CL, BEX2, ELF3, SP4, CXCL6, ALDH6A1, MRPL23, GDI1, B9D1, BAIAP3, CA4, PSD, GATA4, PM20D1, FBLN5, PTPRN, BCR, IMPDH2, SELENBP1, EPHB6, MUC13, PDE10A, H2BC21, RPL27A, BCAT1, PLPPR1, GPRASP1, NCMAP, PTP4A1, CITED4, HSPB8, RFX2, ACSS1, SLC39A14, TEX11, JUN, MT1X, GRAMD1B, LRCH2, RBPMS, TPRN, UNC80, SSC5D, LRP2BP, SDC4, PNMA1, GOLGA8B, C6orf132, CA8, SYNDIG1, SLC2A6, ELAVL4, TMPRSS3, CEP97, CLDN4, RPS17, SLC2A13, BAG3, SYNGAP1, TMEM97, GRPEL2, KCNMB2, TMEM139, MID1IP1, RGS9, ANKRD22, FGG, TMEM52, SLCO5A1, SIDT2, HDHD2, SEC31B, PNPLA6, CCL28, NPY, CAPN6, IGFBP2, RTN4RL1, MND1, RNPEPL1, SLC6A17, NACAD, ZKSCAN1, BBS9, PLPP2, STRADA, EIF5AL1, PDGFA, PLLP, RHBDF2, MCHR1, SYCN, LCN2, RPL18A, KRT18, FAM156B, SRD5A1, FGFR4, C5, GCH1, KLK1, PAPPA, CES1, FAM47E, CEP120, CNIH3, MYO5C, TANGO2, DNM3, ACVR1C, NDUFB6, UBXN10, PARM1, CTXN2, KSR2, FAM156A, KLK11, GCNT3, PEG10, DPT, DNASE1, KLF5, LOC728392, GAST, ESRP2, SSTR3, S100A11, SECTM1, SLC25A12, C12orf75, ST18, CREB3L1, P4HB, PEX19, CDCA7L, GSK3A, TMEM179, ZNF264, TFPI2, ZBTB46, FBXW12, MCC, SPP1, MAPRE3, SNAP25, WDR11, RPSA, RTL6, HEPN1, RALGDS, LDHB, CPA2, MAEL, GPR173, NALCN, SS18L1, ZNF780B, INPP4A, SCN2A, XPNPEP1, KCNK16, GUCD1, C21orf58, CRAT, SLC17A4, SLC8A1, KCNH6, AMY2B, KBTBD6, RASGRF1, RASA4, PFN2, LEFTY1, CXCL11, CCDC74A, ST6GALNAC5, RPLP2, MAP3K12, PHC3, DNAJC6, JCHAIN, MYZAP, ARL14, RPL3L, DAB2, FGA, ZC3H12B, TMOD2, SLX1B, BCAM, PLAUR, SIX5, SLC4A8, TC2N, SELENOW, DMBT1, C5orf24, ANKRA2, BEX4, RPS6KA6, BICC1, MAPK10, TMX3, PSMB10, ATP9A, KLF12, IL32, VOPP1, KIF3A, DMD, MSI1, SPTBN4, PNLIPRP2, PIGK, NKX6-3, MAN1A2, FOXC1, INSIG1, BRD3OS, PELO, CFC1, COL27A1, SGSM2, NOSTRIN, SPAG4, EFR3B, BMP2, CCDC110, ANKS1B, ATP8A2, KCNQ1, CRY2, LITAF, FAM169A, ICA1L, NBEA, RASIP1, EPHA2, ST14, SLC9A6, DHRS3, SV2C, CHL1, MARVELD3, PRSS22, CTSV, KIRREL2, ALKBH5, HNF1B, RPL17, LARGE2, ERBB3, C11orf87, IFITM3, KNDC1, TMEM238, ORM1, KCTD10, ONECUT1, GPR137B, PRR36, NAPB, RNF186, EDN3, MAFF, OLFML3, HTRA3, SCGN, HDHD3, CYP1B1, CCND3, EPHX1, H2AC19, LDLRAD4, RPL24, RAMP1, CTNNA2, ZNF585B, CYFIP2, RHBDF1, GABARAP, MAPT, RPS8, BMP3, RPL36AL, TGIF1, FAM89A, JKAMP, SNCA, KIAA0319, ATP1A3, AMY2A, TCIRG1, PTF1A, ENTPD2, ATP2C1, MYT1L, NIPSNAP3A, NPHS1, FAM13A, ABR, LFNG, OCRL, CENPF, LATS2, NALF1, PDZD2, RPS9, IL15RA, ATP6V1A, SEL1L, INA, ATP4A, GPR161, IQGAP2, NFIA, HSD11B2, VSTM4, B3GALNT1, RPL10, CYP3A5, ZNF25, PIGT, TMC5, EIF3C, CLDN3, ZNF667, SH3YL1, CDH10, FAM222A, PCDH19, WDR17, TMED6, ZNF175, AMOTL2, CLCN6, TCN1, SERPINB6, RHBDD2, SPTSSB, PCDH10, ANXA9, PGAM4, WWC2, AKAP19, DYNC1I1, ALB, RUFY3, PKM, SLC30A2, PGC, CPLX2, SLC26A11, DCDC2, ANXA1, C1D, ZNF10, ITGA2, VWDE, NEUROD1, HLTF, EGF, SRRM3, ANKRD62, VANGL1, CEP126, BMERB1, TVP23C, LRRC34, PLEKHB1, KANK1, GABRG2, AKR1B1, CA11, SLC39A4, FRAS1, KCNA5, ALDOB, UNC79, HPCAL1, SHISAL1, ABHD14A, ABO, AMPH, PRUNE2, TATDN1, DEPTOR, KLHL11, FRMD4B, OAF, DZIP3, AGTRAP, FOXA3, GNAO1, SLC35F3, ELP1, PABPC4, NINJ1, CPA1, ITM2C, CACNA2D3, CACNA1D, RRP12, GALR1, IQSEC3, COX17, KCNJ15, PTPRU, LDLR, ANXA4, REEP2, KLB, CACNA1H, PACRG, MUC5B, MT1H, PLCE1, PGGHG, NRG4, EDN1, AMY1A, NAT14, AOPEP, TMEM130, NR0B1, SLIT1, FAM135A, SYN1, LNX2, KCTD7, CXCL17, GULP1, KDM1B, RPS19, CHRNA5, FMN2, TAF1D, GABRB3, STXBP1, NPTN, NOB1, TFF1, PBXIP1, SLC16A7, RPL30, SERPINI2, BEX1, PTGDS, SCIN, FAM219B, CDHR1, SPOCK1, ERCC8, TBCB, CA12, CYP4F11, HYCC2, FAM13C, GTF2A2, GRIA3, EML4, EAF1, SCAMP1, RPUSD4, CBS, ZNF772, ZDHHC22, TSPYL4, EXOSC5, ZDHHC12, CRABP1, DGKE, RASGRP1, SPATS2L, CXCL8, AQP12A, ABCG1, ABHD6, EIF3A, FILIP1L, RAP1GAP2, MAP1A, CPTP, OXCT1, CCDC198, APBB1, TMEM145, RAB39B, TNFAIP3, LMAN2L, RIC3, HEBP1, TMEM59L, TRHDE, KLF15, IL22RA1, DAB2IP, RGS22, WASF3, DEFB1, PFKM, OSBPL1A, QPCT, SPEG, RADX, EIF4EBP1, CADPS, NPW, TSPAN7, BCL2L14, CASD1, RAB13, EEF1A2, MTMR11, C7, MT2A, PIP4P2, SPACA3, PCGF2, CELA3A, NCAM1, HBEGF, SUGP2, FLRT2, USP11, EGR1, ANXA3, VGF, MUC1, NCK2, CLHC1, RPS4X, GDAP1L1, NKIRAS1, CAPN13, MAPK8IP2, SLC3A1, KCNB1, SOCS3, KRT19, TCEAL3, MORN4, MGST1, LMTK2, ZNF136, FUT1, RPL26, SLC4A4, NTN4, FEM1B, NUCB2, GSTA2, MSRB1, GUCY2C, CLIP4, SAXO6, QDPR, NR5A2, CLDN1, PIANP, SCNN1A, GDAP1, NBPF14, AADAC, PCDH20, KCNMA1, TCAF2, TBCC, RPL36A, AQP8, AGPAT2, CELA3B, PEBP4, SLC35D3, MZF1, GPR158, IFRD2, HOMER2, MRAP2, SYT13, ABCC8, IFT81, CD24, SAA1, ZNF540, LTBP4, ADAM22, WNT4, ALPK3, CDH22, DBNDD1, SLC30A4, SOX4, RBP1, SERPINB2, IGFN1, TMPRSS6, NSG2, PPP4R4, PALM3, NOP53, MSI2, CLIP3, TPD52, MRPL45, NDUFA12, RAD1, RPL13, MAGI3, DOCK3, CXXC4, OGDHL, FBXO31, ARNT2, COQ3, MIGA1, ZFP36L1, WNK3, F3, CREB3L2, GUCA1C, TMEM200A, PRSS2, ERP27, TPD52L1, SSBP2, ZMYND8, RIMS2, VAT1L, GMNN, EDN2, YBX3, BCL2L12, FOXO3B, PAQR5, NMNAT2, KATNAL1, ABHD15, CEND1, FBL, PDZK1IP1, ACTL6B, CLUH, NR2F1, POGLUT2, PDE4D, RPL22, RPL34, NSG1, ABCG2, NEFL, MBOAT2, TRIP6, ATAD2, ATP6V0E2, CEP15, PGAP2, MFAP4, NAP1L5, NAT16, GPX3, LMO1, PTGR2, SMAD9, SPRED3, C17orf75, JRK, PSIP1, CLDN12, C14orf132, RAB3B, ACY3, AP3B2, TMEM230, ZDHHC20, ZNF704, ZCCHC12, ATP6V1G2, GDF15, ASB4, C3orf62, TCTN1, SH3GL2, FGFR3, GIPC2, FGFRL1, MAST1, NWD1, CASR, GRM4, AMY1B, CTSH, COL22A1, PEG3, PLPPR4, MBOAT1, MISP, TINAGL1, CLK2, PREPL, RIMBP2, ASXL3, ENC1, RSL1D1, ADH1B, SLC25A5, HYAL1, VIPR1, ARHGDIG, C1orf115, GNAZ, ASB3, TMEM178B, TM4SF1, YAE1, ARFGEF3, ABHD10, PGCKA1, ZNF557, HERPUD1, PNLIPRP1, IL20RA, CSRNP3, KIF3C, BAIAP2, PPP1R1B, AHCY, ALKAL2, KLF6, F11, MS4A8, PSMD6, KNOP1, CTRC, SVOP, SYNGR2, ST6GALNAC4, PARVB, CHST4, TEP1, SOX12, ABLIM2, CCDC8, TACSTD2, EMB, MKNK1, G3BP2, CDK5R2, CRYBA2, GAD2, SMAD3, EPHA4, APLP1, GPC3, SYT4, CHRD, TTC33, CNIH2, CARTPT, BRINP1, RAB3C, BRSK2, SSTR1, NPC1L1, GJB1, ADH1C, PPP2R2C, HIC2, ARHGEF10, KCNJ3, ZNF710, PPP2R2B, DCX, CYP2U1, ADGRA1, NOVA1, GAMT, ASB1, TRPV6, SLC7A8, SYK, SERPING1, DIRAS2, ACADL, INPP5F, CDS2, AMER2, ATF7IP2, RNASE1, ARSL, POLD4, RPS29, GP2, LMO4, CGA, RFX6, CBLL1, CLDN10, LRRC49, C3orf52, GLP1R, CACNA1B, PHGDH, C6, CPB1, MAGI2, GGT1, DNER, SERPINA3, SMPDL3B, MRNIP, PRKACB, OSBPL10, DPYSL2, PIK3AP1, SCG3, GPC4, LYPD6B, CHRNA3, EPM2AIP1, PDE9A, S100A13, RASGRF2, OSBPL6, INSM1, TMOD1, RPS14, CCN2, BICDL2, SPINK1, SLC8B1, PLAAT5, CHST8, MKLN1, GSTA1, PCNP, TMEM132D, BACE1, GRIK2, STAT4, SERPINE2, CLIC6, PDIA2, THBS1, IRAG2, FNDC5, TMCC2, APLNR, CEBPB, CLCN4, CMTM7, FBXL2, PLPP3, CXCL2, CTRB1, EEF1D, ZCCHC24, ITGA1, ROR2, NAP1L2, ATP6AP2, CDH2, AMBP, GNG2, CHAD, IL4R, MPND, ALDH1A3, COQ8A, CPLX1, SRPX, ADGRG2, JAKMIP1, NFASC, SSX2IP, IDH2, ACLY, CFC1B, SRM, SEMA3E, CFB, SEMA3B, ASAP1, STXBP5L, KANK4, ALDH1L2, SUSD4, NDRG4, PCDHB9, DPP6, VAMP2, CCL2, ATRN, REG1A, DLGAP2, FSD1L, SESN3, TEAD3, SCRT2, MTMR7, SVEP1, GCAT, PIGR, CNTN1, MATCAP1, HSD17B2, RPS10, FOXO3, C3, TRIM9, STC2, PIN1, ENPP1, GSTP1, AOX1, SFRP5, LNPK, GNG4, OLFM4, LONRF2, SORL1, TMEM196, ITPR2, MRTFB, BTBD3, MT1E, REC8, PRDM10, CALY, FOLR1, ITPRID2, MACROD1, PAPPA2, NECAB1, KCNB2, CIROZ, ST6GALNAC2, CCDC93, HECTD4, CCDC74B, ZG16, MMP7, CHM, LCN1, PBLD, SRGAP3, ERBB2, APOD, SLC28A3, GPRIN1, CACNA2D2, KCNN3, SCTR, EFNB3, CDC42EP1, SLC6A4, KCNQ2, MPST, PON1, RRAGA, SPX, CLTC, PAM, PIPOX, BTG1, TSPO, GAP43, DUSP23, RUNDC1, TIAM1, FAM161B, RARRES2, SALL2, NDUFA5, VTCN1, RNASET2, CABP7, UCHL1, AKAP6, KCNQ3, SCG2, TTYH1, GCGR, KIF12, LRG1, GRIA2, UBD, CCN1, PIAS1, GNAI1, MUC6, GIPR, S100A10, PLBD1, MUC20, IGLL5, NAP1L3, LAD1, SSH2, FGL1, CGN, ZMIZ1, CLMN, VWA2, FGFR2, MAP1B, SGCB, STX1A, HPN, ARF3, C1R, SYNPR, CACNA1A, TAGLN, PPP4R3B, MAN1C1, PGR, LGALS4, ARHGEF2, COCH, ITGB8, DCN, SH2D4A, SGSM1, BTBD6, CBFA2T3, PRDX6, CDC42EP5, CPA5, GJC3, CIPC, PDGFRA, ATP6V1D, GATA6, RLIM, KRT222, AAGAB, RPL39, LAMP5, SLC39A5, UBE2QL1, TRIM2, SYT1, SLC25A37, NIBAN2, RPS18, EPB41L3, IGIP, SPIRE2, ZNF304, ARHGAP28, TKT, CDC42EP4, SPSB3, MED27, SOX9, TMEM38B, ARFIP1, IL1RN, SMPD3, MUC3A, FABP4, SYT11, C2CD4B, SLC6A20, NEURL3, NUPR2, TUSC3, SLC38A5, MORF4L1, AKR7A3, SAP130, PLXNC1, PSAT1, JAKMIP2, S100A14, DHRS2, UGT2A3, SNAP91, ELAVL3, TENT5A, RNF150, ANGPTL4, GPT2, SGK1, PHYHD1, ABCC3, DPEP1, HTATSF1, NOTCH2, PRDX5, CYBA, ABCA2, MXRA5, SEZ6L, MECOM, PSMD5, FBXL16, AJUBA, KCNK5, PACSIN2, PLEKHB2, MYBL2, IGFBP6, MAP6, SEPHS2, SYCP2, MRPL49, NFKB2, COX6A1, TRUB1, PCP4, SERPINA5, SLC22A15, RAB3A, CAV2, ELOVL4, NKX2-2, NEBL, VEPH1, GSTA5, IKZF2, RPL18, NELL2, SLC4A10, FTO, PLIN5, TLL1, C2CD4A, PDGFC, ANPEP, CA2, SH3BP4, UVSSA, AKT3, TAFA5, TMEM125, DKK3, RWDD1, TCEAL2, FSTL4, TRAF5, LTF, HPGD, MPP2, PTX3, EPB41L4B, KRT17, MFAP5, TMEM9B, PRSS8, ZNF581, H2AC18, CCDC112, G0S2, ADA2, CPA3, ZNF827, TMEM53, MORC4, VPS51, NDRG3, ABCC6, AQP1, ADCY2, FUCA1, UGT2B15, EFHD2, PHF21B, HOPX, GALM, SERPINA4, SRC, IL13RA2, PAX6, PSCA, SERPINF1, ABI2, GHRL, TCEA3, MAGED4, LYRM7, PDE11A, VIM, SPIN3, BCKDK, CDK5R1, BEX5, SLC22A17, PCSK2, ADM2, PCNT, GAS6, LHFPL4, KCNH2, TMCC3, RPS3A, EDIL3, NRXN1, PRRT3, TUBB3, PCDHB16, RALGPS1, DTX1, NGRN, PITPNM1, LHPP, JAM3, SIGLEC11, C6orf58, CHAC1, ZBED11, DCTN1, CXCL3, MEDAG, GHRH, ENO2, ATRNL1, PGAP1, PROM2, DDHD2, FCGRT, ASIC3, ARMCX4, PKHD1, ILDR2, AMHR2, PGAM1, CERS6, SLIT2, BLCAP, KIF5C, RUNDC3A, MZT1, FAM167A, TOX2, HMGA1, ORM2, CLASP2, PAFAH1B1, CKMT1B, SERTM1, NXPE3, RAB3D, RUNDC3B, ADD3, CTTNBP2NL, IFFO2, CCDC136, LGALS2, TDRD9, RTL8B, MKNK2, MIER3, LHB, TMEM45B, MTSS2, PRKCQ, FAM131A, P2RX1, ZDHHC9, DVL3, HABP2, TMX4, REG3G, MBD5, PRDX4, ARSD, PAG1, SAMD8, MARK1, ANTXR2, ATP6V0A1, PROM1, SLC6A19, ARHGAP44, MIGA2, HHEX, BSPRY, PLCB4, ELMO1, PMM2, SAV1, ZNF365, CLPSL1, DPYSL3, MNX1, ABCC5, REG1B, SLC24A5, KCNJ11, CELF4, TRIAP1, AMY1C, JAZF1, CKB, TRIM47, JARID2, ATP6AP1, DNAJA4, CHD5, HECTD2, KRT23, EMC10, PPP1R26, ADAMTS2, KCNJ6, KRT7, MT1F, OVOL1, CYB5A, SHC4, LMBR1, ELN, SLC23A2, SAMD5, PRSS1, CELF3, C1S, FADS1, PDZD4, SFMBT2, FLNA, ADAMTSL3, PRSS12, AHI1, PALMD, TMEM18, SCG5, CDC25B, BRCA1, STARD4, HSD17B14, DDX54, PHTF2, CEP41, JPH3, SV2A, TYRO3, TRIP10, RPS28, TUBA4A, MT1M, GCK, TPPP, LIMCH1, TGIF2, KCNC4, CNKSR2, MICALL1, RHOV, FBXO41, BPGM, HMGCLL1, KCNIP2, MTCL3, UPK1B, IRS2, TICAM1, PNMA8A, SYNJ1, SHB, CACNA1C, CKMT1A, EPHB3, PPM1E, PLAAT1, PRAF2, RGS7, SYT7, MICA, PACSIN1, RGS5, IMPA2, IGBP1, ARB2A, TST, KIF1A, ARPP21, HLF, TMEM63A, CKAP2, FSTL5, TSPAN6, MEIS2, PDGFD, QPRT, RAB6B, BNIP3, CHN1, APPL2, YAP1, ADGRV1, KIFC3, NKX3-1, GGT6, LMF2, TCF19, B4GALT6, VWA5B2, SYT17, AACS, RTBDN, NCBP2AS2, SULT4A1, DUSP26, RPL19, KIFAP3, MEST, LRRC8E, ATF2, KLHL2, PPP1R14B, GHSR, HSD3B7, GDPD5, TGFA, DNAL1, PLA2G1B, VSTM2L, SNTB1, MBTPS2, TMPRSS2, NUPR1, DDT, TAF9, WDR7, SOD3, USP12, GALNT2, MACROH2A1, NUAK2, TUNAR, ATP6V1B2, RTN1, TOX, REG3A, THSD7A, IDS, CXCL12, CXCL1, EFNA4, RBPJL, LYSMD2, RASEF, CGNL1, HAPLN4, RPL8, NFIB, CCDC80, ITIH4, HABP4, PDK3, ST8SIA3, NHSL3, CNN2, KCNJ16, PTPRK, EIF3CL, ALOX5, CTRL, BACE2, ZDHHC23, SMIM24, MYT1, FGF14, ISL1, ARMCX2, DERL3, BLOC1S2, ARL8B, FADS2, MT1G, UGT2B7, NOVA2, CDH17, LMO3, PLCXD3, H2BC12, FAM3B, GTF2E2, COQ10B, ZFHX2, CEL, ARHGEF9, CDK2AP1, HKDC1, CHGB, KRT80, F8, CRYAB, CLSTN3, OLFM1, TNFSF12, MEIS3, RAB9B, SEC61A2, RHOD, SNTG1, CLGN, GPHA2, SHANK2, ARG2, UNC13A, GATM, ERMP1, ATF3, NIBAN1, GCNT1, AZGP1, ADSS1, TTC7A, RGS4
Column: CAM4-8-3748-s002.xlsx-Table_S1-Table_S1
Caption: each tumor and nonneoplastic tissue. We identified 1765 DEGs with false discovery rates <0.01(Table **S1**)  Click here for additional data file

Genes (158): AMY1C, LCN2, PCDH19, JCHAIN, SFRP5, SLIT1, TRPM3, KLKB1, FIBIN, MAGEA6, TPTE, FOXA1, MFAP4, SV2B, ENTPD3, ZCCHC12, SFRP2, CYP2C8, COL1A2, COL3A1, CAPN13, AMY1A, APOC1, SYT16, CCDC80, SLC24A2, CEL, CAPN6, GATM, C3, LRRTM3, GCGR, REG3G, LYZ, SERTM2, GDNF, CYB5R2, LEFTY1, AKR1C4, LGALS3, PIP, FGF19, KCNC2, PITX1, POSTN, CALB2, CTSE, LCN1, UGT2B15, CFTR, CTRB2, PLCE1, SERPINA3, CPA2, HAND2, UGT2B4, CTRB1, TUNAR, DIRAS2, CGNL1, GLP1R, CELA2A, DCC, AMPH, CYP2E1, SYT8, SPOCK1, GRIK1, REG3A, SERPINA4, CLDN2, ASB9, SPP1, ISLR, SDC1, GHRH, C6, MAGEA11, POPDC3, TMEM255A, MMP7, PTGIS, DAPL1, HES6, ATP6V1B1, CDH22, NEUROD2, REG1A, HSPA1A, GBA3, SOX2, CASR, CPS1, APOD, MAFA, NEFM, PROM1, GCNT3, BMPER, C6orf58, SCD5, FBLN1, CLEC3A, CTRC, GLYATL3, ZMAT4, CLDN10, COL1A1, UNC5D, SERPINF1, CFB, AKAP12, CELA3B, DCN, DUOX2, CELA2B, PDZK1IP1, ROBO2, FGB, COL10A1, KCNQ3, PNLIPRP1, CLPS, SFRP4, AMY2B, CEACAM6, CELA3A, SCNN1A, KRT7, PCDH8, CHRNA2, ATF5, AMIGO2, NTNG1, GPC3, GFPT2, ERFE, KLK1, FBLN2, MUC6, AMY1B, COL9A3, OLFM4, TCN1, SST, ELANE, THBS2, FGG, TENM4, MAGEA3, HABP2, PNLIPRP2, AMY2A, ZDHHC22, ALDOB, SERPINA5, IGLL5, PIGR
Column: CAM4-8-3748-s004.xlsx-DEGs_in_PNETs_with_recurrence-Table_S3
Caption: and 52 downregulated genes in tumors with recurrence vs without recurrence were identified (Table **S3**)  Click here for additional data file

Paper: PMC6639196
